Paper: PMC5287109 (part 4 of 5)
Gene lists read by software from the paper's tables and supplementary files (Rummagene). Names were converted to human gene symbols, whatever the organism studied; row order is not kept.

Column: supp_gad.290940.116_Supplemental_Table_1.xlsx-MEM6_v_MEM24_MEM6_down-TargetID
Caption: Supplemental Material
Genes (868): ABCA1, ABCB9, ABCC3, ABCF2, ABHD4, ABLIM1, ABRAXAS2, ACVR2A, ACYP2, ADAM15, ADAM32, ADAP2, ADGRE2, ADGRL1, AFF3, AFTPH, AGO2, AGO3, AHI1, AHR, AKAP17A, AKAP8L, AKIRIN2, ALCAM, ALDH1A2, ALG11, ALG2, ALKBH1, ALS2, AMMECR1, ANGPTL4, ANKHD1, ANKRD10, ANKRD22, ANXA1, ANXA10, ANXA2, AP3S2, ARF1, ARF4, ARHGAP12, ARHGAP23, ARHGEF1, ARHGEF2, ARID3B, ARID4B, ARID5B, ARL5B, ARL9, ARMCX3, ARMCX6, ARRDC2, ARRDC3, ARRDC4, ASMTL, ASPHD1, ASS1, ATF3, ATF5, ATG12, ATP6V0A2, AVPI1, AVPR2, AXL, BAG3, BASP1, BCCIP, BCL3, BCL6, BCL7C, BDNF, BEND7, BEX1, BEX2, BICD1, BIRC6, BLOC1S2, BMAL1, BMI1, BNIP1, BRD1, BRF2, BRPF3, BRSK1, BRWD1, BTG1, BTN2A1, BUD31, BZW1, CAB39L, CACNA1H, CACNA1S, CADM1, CADM4, CALN1, CAMK2N1, CAPN5, CARD10, CARD16, CASP4, CAV1, CAVIN1, CBLB, CBX4, CCAR2, CCN2, CCNB1IP1, CCND1, CCND2, CCNT1, CCPG1, CD96, CDK13, CDK7, CDKL3, CDKN1A, CDKN2AIP, CDKN2B, CEBPA, CELSR3, CENPV, CGN, CHIC2, CHMP4B, CHORDC1, CHPF2, CHRM3, CIRSR, CITED2, CLCF1, CLDN15, CLIC4, CLIP2, CLK1, CLK3, CLRN1, CMKLR2, CNBP, COG3, COG5, COL5A3, COL7A1, COPB2, CPEB1, CPEB3, CPEB4, CRABP2, CRBN, CRTAC1, CRTC2, CRY2, CSGALNACT1, CSRNP1, CSRP1, CSTF1, CSTF3, CTNNA1, CTNNAL1, CUTA, CWC22, CWC25, CXADR, CYB5D1, CYP27B1, CYP4F11, DAGLB, DCAF10, DCAF7, DCBLD2, DCUN1D3, DDAH1, DDIT3, DDR1, DDX39A, DDX43, DEDD2, DENND4C, DENND5B, DGKD, DHDH, DKK1, DLC1, DLG5, DLX1, DMPK, DMWD, DNAJA1, DNAJB1, DNAJB2, DNAJB4, DNAJB6, DNAJB9, DNAJC27, DNTTIP1, DOCK3, DPF2, DPH3, DRG1, DTX3L, DUSP10, DUSP5, DYRK3, E2F5, E2F6, EAF1, EAPP, ECE2, EDC3, EFNA1, EFNB2, EGR1, EGR2, EGR3, EHD1, EID2, EIF1AD, EIF2B2, EIF4A2, EIF5, ELK1, ELOB, ELOVL4, ELP4, ENTPD3, EP300, EPB41L1, EPB41L4A, ESS2, ETS2, EYA2, EZR, FAM133B, FAM153A, FAT1, FBRS, FBXL12, FBXO28, FBXO8, FCGR3B, FES, FGF9, FICD, FLRT2, FLVCR2, FNDC3A, FNIP1, FOS, FOSB, FOSL2, FOXO1, FOXO3, FOXO3B, FRRS1, FSCN1, FST, FUBP1, FURIN, FXR2, FYN, FYTTD1, FZD6, GABARAPL1, GABRE, GAD1, GADD45A, GADD45B, GAR1, GCGR, GCNA, GCSAM, GEM, GFPT1, GGNBP2, GJC2, GLS, GNG11, GNG5, GNL3, GOLGB1, GOLPH3L, GORASP2, GOT1, GPC6, GPER1, GPN2, GPRASP2, GPRC5A, GRB14, GRB2, GREM2, GSDMB, GSPT2, GSTM3, GSTO2, GTF2IRD1, GUCA1B, H1-2, H2AC18, H2AC19, H2AC20, H2AC25, H2AC6, H2AC7, H2BC12, H2BC5, H3C4, H4C5, H4C8, HBEGF, HBP1, HCCS, HERC4, HES4, HIC2, HINFP, HLA-B, HLA-E, HMGA1, HMGA2, HNRNPDL, HNRNPH3, HOXC6, HSPA13, HSPA1A, HSPA1B, HSPA5, HSPH1, HUS1B, HYCC2, HYDIN, IDS, IER2, IER5L, IFIH1, IFITM1, IFT20, IGDCC4, IGFBP3, IGFBPL1, IKZF3, IL11, IL21R, IL24, IL4R, IL7R, IMMP1L, INPP1, IP6K2, IPCEF1, IRF1, IRF2BP2, IRS1, IRX4, ITGA3, ITGB2, ITPRIP, JADE1, JAGN1, JMJD1C, JMJD6, JMY, JPH2, JPH3, JUN, JUNB, JUND, KCNF1, KCNG1, KCNH8, KCNK3, KCNMA1, KCTD13, KDM5B, KDM7A, KHDC4, KHDRBS3, KIZ, KLF10, KLF5, KLF6, KLHL20, KLHL28, KLK6, KPNA1, KPNA4, KRT10, KRT81, KRT86, KYNU, LAMA5, LARP1B, LARP6, LATS2, LBH, LDLR, LEAP2, LEMD1, LGALS7, LGALS7B, LGALS8, LMAN2L, LMTK1, LRBA, LSM8, LTBP2, LTO1, LY6G5C, LYPD1, MAD1L1, MAFF, MAMLD1, MAN1A2, MAP1LC3B, MAP2K3, MAP2K4, MAP3K3, MAPKAPK2, MATCAP2, MBNL2, MCL1, MCOLN3, MED29, MED31, MEF2D, METRNL, METTL2A, MEX3A, MEX3B, MFAP3, MIDN, MIS12, MKLN1, MKNK2, MMP25, MOB3A, MOB3C, MOSPD1, MR1, MRFAP1L1, MRPL21, MRPL43, MRPS31, MSMO1, MTHFD2L, MTMR11, MXD1, MYOF, N4BP2L2, NAA16, NACA2, NAMPT, NAPB, NCOA7, NDRG1, NEK11, NFAT5, NFIL3, NGDN, NGRN, NHS, NIPAL1, NME7, NMNAT2, NOCT, NOL9, NPTX1, NPY5R, NR2F1, NR3C1, NR4A2, NRIP3, NRP1, NUB1, NUFIP1, NUP58, NUPR1, NUS1, OGFOD1, ONECUT2, OR9A4, OSBP, OSBPL10, OSBPL3, OTUD1, OVGP1, PABPC5, PAEP, PANX2, PARP14, PARP6, PCF11, PCNX1, PDE4B, PDE4D, PDGFA, PDLIM4, PDRG1, PDXK, PEA15, PEDS1-UBE2V1, PER2, PEX13, PGM3, PHF21A, PHF21B, PHF5A, PHLDA1, PHLDA2, PIBF1, PIM3, PIP4P1, PITPNB, PLA2G4C, PLAGL2, PLAUR, PLCB1, PLGLB1, PLPBP, PLPP7, PLRG1, PMAIP1, PMEPA1, PNISR, PNRC2, POC1B, POFUT2, POLR2A, POLR3A, POLR3D, POLR3F, PPBP, PPME1, PPP1R13B, PPP1R13L, PPP1R15A, PPP1R16A, PPP1R18, PPP1R3F, PPP1R9A, PPP2R2A, PPP3CA, PPTC7, PRELID3A, PRICKLE2, PRKAB1, PRKAR1A, PRKCB, PRKRIP1, PRPF38A, PRPF6, PRR15L, PRRC2B, PSMC4, PSPC1, PTBP2, PTHLH, PTPRE, PTPRK, PTPRN, PUM1, RAB21, RAB7B, RABL3, RAE1, RALGPS2, RAP1GAP2, RAPH1, RARA, RASA1, RASD1, RASSF1, RASSF5, RBBP5, RBM18, RBM34, RBM4, RBM42, RCAN1, RCE1, RDH10, RDH5, REG3G, RELB, REPS2, RGS2, RHOB, RIOK3, RLF, RNASEL, RNF121, RNF180, RNF6, RNF7, RO60, RP9, RPAP2, RPF2, RPL17, RPL28, RPL36AL, RPL37, RPL9, RPS19BP1, RPS6KA3, RRAGA, RRAGB, RSPH10B, RTL9, RTN3, RUNDC3B, RUNX1, RUNX2, RUNX3, RYBP, S100A10, S100A11, S100A13, S100A16, SACK1F, SAFB, SALL1, SAP18, SAP30BP, SBK1, SCAMP4, SCG2, SCG5, SCNM1, SCRG1, SDC1, SDC2, SDHAF2, SEC22B, SEC23IP, SEC24A, SEC24D, SEC31A, SEH1L, SEMA6B, SERF2, SERP1, SERPINB8, SERPINH1, SERTAD1, SERTAD2, SERTAD3, SETBP1, SETD5, SETX, SF3A1, SGF29, SH2D5, SH3BGRL3, SIGIRR, SIRT1, SIRT4, SIX4, SLC17A7, SLC19A2, SLC22A23, SLC22A5, SLC25A3, SLC25A4, SLC2A3, SLC38A2, SLC3A2, SLC44A3, SLC5A10, SLC8A2, SLC9A5, SLCO3A1, SLFN11, SLFN5, SLIT2, SLTM, SLU7, SMAP1, SMOX, SNAPC1, SNRNP40, SNX22, SOCS2, SORBS3, SORCS1, SOST, SOX8, SP110, SPATA31C1, SPHK1, SPOCD1, SPRN, SPRR1A, SPRR2D, SPRR2F, SPRY4, SPTY2D1, SRPRA, SSR2, STIM1, STK38, STK40, STRC, STRN, SURF4, SYF2, SYP, SYT11, SYT15, TAF12, TAF13, TANK, TAPT1, TBC1D23, TBC1D3F, TCEA1, TCERG1L, TDG, TEF, TENT5A, TES, TFIP11, THUMPD2, TICAM2, TINF2, TJP1, TMED5, TMEM151A, TMEM158, TMEM167B, TMEM169, TMEM185A, TMEM207, TMEM217, TMEM222, TMEM39A, TMEM41B, TMEM79, TMEM89, TMEM91, TMEM97, TMLHE, TNC, TNFRSF10B, TNFRSF12A, TNFSF13B, TNPO1, TNRC6A, TOB1, TOGARAM1, TOX2, TP53BP2, TPD52L2, TRAPPC6B, TRIM25, TRIM38, TRIM4, TRIM5, TRIM56, TRIM61, TRIM73, TRIM8, TRIM9, TRMT10B, TRPM8, TSC22D1, TSC22D2, TSC22D3, TSHZ3, TSLIG1, TSPYL2, TSPYL6, TSSC4, TTC14, TTC32, TTLL3, TTYH1, TUBB2B, TUG1, TUT7, TXNDC11, TXNIP, TXNL4B, UBA52, UBC, UBE2D2, UBE2H, UBE2K, UBE2L3, UBE2Z, UBLCP1, UBXN2B, UFM1, UGDH, UGT1A3, UPK1A, UPP1, UQCC1, USP11, USP36, UTP14C, UTY, UXT, VAMP2, VCY, VEGFA, VEZF1, VPS13B, VPS37D, VPS45, WDR20, WDR25, WDR73, WHAMM, WHR1, WIPI2, WNK4, YAP1, YIPF5, YIPF6, YJU2B, YOD1, YPEL4, YPEL5, YTHDC1, ZBTB38, ZBTB48, ZBTB7A, ZBTB8A, ZDHHC11, ZFAND2A, ZFAND3, ZFP36, ZHX2, ZMIZ2, ZMYM2, ZMYM4, ZMYM5, ZNF14, ZNF143, ZNF177, ZNF200, ZNF264, ZNF331, ZNF365, ZNF398, ZNF425, ZNF426, ZNF430, ZNF473, ZNF490, ZNF565, ZNF585A, ZNF608, ZNF622, ZNF626, ZNF627, ZNF721, ZNF75D, ZNF77, ZNF791, ZNF800, ZNF875, ZRANB2, ZRSR2, ZSCAN16, ZSWIM4, ZSWIM6, ZYX

Column: supp_gad.290940.116_Supplemental_Table_1.xlsx-MEM6_v_MEM72_MEM6_up-TargetID
Caption: Supplemental Material
Genes (967): AARS2, ABCB6, ABCC2, ABCC4, ABI2, ACAD9, ACCS, ACOX3, ACP2, ACP5, ACSBG1, ACTB, ACTG1, ACY1, ADAM23, ADD3, ADGRG1, ADI1, ADSL, AGAP3, AGBL5, AHCY, AKAP12, AKAP7, ALDH1B1, ALDH7A1, ALG3, ALG9, AMDHD2, ANKRD16, ANKRD6, ANKRD9, ANKS1A, ANLN, ANTKMT, ANTXR1, ANXA6, AP3M2, APEH, APH1B, APOBEC3B, APOLD1, APOO, APRT, ARHGEF11, ARNT2, ARPC1B, ASAH1, ASB7, ASB9, ASF1B, ASH2L, ASIC1, ASPM, ATAD2, ATG3, ATOH8, ATP10A, ATP10B, ATP5F1D, ATP6V0A4, AURKA, AURKB, AVEN, B9D1, BACE2, BAIAP2L2, BAMBI, BARD1, BCAN, BCAP29, BCAR3, BCAS3, BCKDHA, BCKDHB, BCKDK, BCL11A, BCL2, BCL2A1, BIRC5, BIRC7, BLM, BNC2, BOLA2, BOP1, BRCA1, BRD9, BTD, BUB1, BUB1B, BZW2, C1QBP, C1QTNF9B, CA14, CABLES1, CACHD1, CAPN3, CAPS, CARHSP1, CBR3, CBX3, CCDC138, CCDC34, CCDC71, CCDC88A, CCNA2, CCNB1, CCNB2, CCNE2, CCNF, CCNG1, CD151, CD83, CDC20, CDC25A, CDC25B, CDC25C, CDC45, CDC7, CDCA2, CDCA3, CDCA4, CDCA5, CDCA7, CDCA8, CDK12, CDK2, CDK5R1, CDKN3, CDT1, CEACAM1, CEMIP2, CENPA, CENPE, CENPF, CENPH, CENPI, CENPK, CENPL, CENPM, CENPN, CENPO, CENPT, CENPU, CEP104, CEP152, CEP55, CEP78, CFAP74, CHAC1, CHAF1A, CHAF1B, CHCHD10, CHCHD5, CHCHD6, CHD1L, CHEK1, CHMP6, CHRNA5, CHST14, CHSY3, CHTF18, CINP, CIP2A, CITED1, CKAP2, CKAP2L, CLCC1, CLDND2, CLN6, CLYBL, CNPY4, COMMD10, COPS6, COQ2, COQ3, CORO1B, CPN1, CPVL, CRACD, CREB1, CRTAP, CRYL1, CSE1L, CSK, CSTF3, CTCFL, CTLA4, CTPS1, CTSC, CTSD, CTTN, CXCL1, CYP20A1, CYP27A1, DAAM2, DAB2, DARS2, DBNL, DCLK1, DCPS, DCT, DCTN1, DDX11, DDX56, DEPDC1, DEPDC1B, DESI1, DGAT1, DGKQ, DHTKD1, DIAPH2, DIAPH3, DIPK1A, DLGAP5, DNAH14, DNAJC14, DNASE2B, DNMT1, DOCK10, DOCK7, DPP7, DPYSL3, DRC4, DSCC1, DTL, DUS3L, DUSP22, DUSP4, DUSP6, DUT, DYNC1I1, DYNC2I2, E2F2, E2F7, EARS2, EBPL, ECM1, EDNRB, EEF1B2, EEF2K, EEF2KMT, EEIG2, EID2B, EIF3CL, EIF3K, ELOVL2, EMG1, EML3, ENC1, ENOSF1, EPB41L2, ERBB3, ERCC6L, ERGIC1, ESCO2, ESPL1, EVA1A, EXO1, EXOSC4, FABP5, FABP7, FAH, FAHD2A, FAHD2B, FAM167B, FAM174B, FAM86B1, FAM89A, FANCB, FANCD2, FANCE, FANCG, FANCI, FANCL, FBLN1, FBXL6, FBXL7, FBXO2, FBXO5, FECH, FEN1, FGD1, FGF12, FHOD1, FIGNL1, FMN2, FMNL2, FNBP1L, FOXM1, FOXRED2, FRMD4A, FRMD6, FSTL1, FXYD6, G6PC3, GABRA5, GALNT11, GAMT, GAPDHS, GAS1, GATD1, GBA1, GCAT, GCDH, GCLM, GCNT2, GCNT3, GCSH, GFOD1, GGCT, GGH, GINS2, GINS4, GJB1, GLRX2, GMNN, GNB4, GNPTAB, GOLGA7B, GOLM1, GOSR2, GPAA1, GPATCH4, GPM6B, GPR19, GPRC5B, GPSM2, GRAMD4, GREB1, GRIPAP1, GRWD1, GSTO1, GSTZ1, GTF2F2, GTF2H4, GTSE1, GYG2, GYPC, GYS1, HACD1, HACL2, HAGHL, HAUS4, HAUS7, HAUS8, HEMK1, HERC2, HES6, HEXD, HIBCH, HINT3, HJURP, HK2, HMBS, HMGB2, HMGN2, HMMR, HNRNPA1, HNRNPA2B1, HNRNPAB, HNRNPD, HOMER2, HPGD, HPS1, HPS4, HSD17B11, IAH1, IDH2, IFI44, IFT38, IFT81, IGF2BP2, IGFBP1, IGFBP5, IGSF11, IGSF3, ILF3, IMMT, IMPA2, IMPDH2, INCENP, INPP4B, INTS1, INTS3, IPO4, IPO9, IRF4, IRX6, ISM1, ITFG2, ITGA9, ITGB1BP1, ITK, ITPKA, ITPKB, IVD, IVNS1ABP, KANK1, KAT2B, KATNB1, KCTD9, KDELR3, KIF11, KIF14, KIF15, KIF17, KIF20A, KIF22, KIF23, KIF26B, KIF2C, KIF4A, KIFC1, KIT, KLF15, KLHL28, KNTC1, KPNB1, KRCC1, KRT27, KYAT3, LAMA1, LAMB1, LDHA, LDLRAD3, LEF1, LFNG, LGALS3BP, LIG1, LIX1L, LMF2, LMNB1, LOC730098, LONRF1, LRATD2, LRGUK, LRP8, LRR1, LRRC45, LRRFIP1, LSAMP, LSM5, LUC7L3, LUM, LXN, LYST, LZTS1, MACROD1, MAD2L1, MAFF, MAN2C1, MAP3K6, MAPK12, MAPK4, MARCKSL1, MASTL, MAVS, MBTD1, MCC, MCCC1, MCF2, MCM10, MCM3, MCM4, MCM6, MCM7, MCM8, MCOLN2, MCRS1, MCUR1, MED22, MED25, MED7, MELK, MERTK, METRN, METTL9, MGMT, MICAL1, MINDY1, MIPEP, MITF, MLANA, MLLT11, MLPH, MMP8, MND1, MNS1, MOB1B, MOB3B, MOCOS, MOCS1, MORF4L1, MREG, MRPL12, MRPL15, MRPL23, MSH2, MSI2, MSN, MT1X, MTFP1, MTHFD1, MTMR2, MTR, MYC, MYH10, MYLK, MYLK3, MYO10, MYO19, MYO3B, MYO5A, MYO9B, NADSYN1, NAGLU, NARS2, NAV2, NCALD, NCAPD2, NCAPG, NCAPG2, NCAPH2, NCKAP5, NDC80, NDUFAF3, NDUFV2, NECAB3, NEDD9, NEIL3, NEK1, NEK2, NFKBIZ, NFX1, NIN, NIPSNAP2, NIT2, NLGN1, NLK, NOL3, NQO2, NR2C2, NRBP2, NUDT1, NUDT15, NUDT18, NUDT6, NUF2, NUP155, NUP93, NUP98, NUSAP1, OAS3, OCA2, ODC1, ODF2, OGDHL, OGG1, OIP5, OLFM1, OR7A5, ORC6, OSBPL5, OSGEPL1, OSTM1, P2RX6, PA2G4, PABIR2, PAFAH1B3, PAG1, PAQR4, PAQR8, PARD6G, PARP1, PARVB, PBK, PCDH7, PCLAF, PCNA, PCSK7, PDCD2, PDE3A, PDGFD, PDHB, PDK3, PDLIM3, PDLIM7, PDSS1, PDZRN3, PEMT, PFAS, PFKL, PGM1, PGP, PHACTR1, PHF19, PHLDB2, PHTF1, PI15, PIMREG, PIP4P2, PIR, PKMYT1, PKNOX2, PLA1A, PLA2G4A, PLAT, PLCG1, PLEKHG3, PLEKHH1, PLEKHO2, PLK1, PLK4, PLP1, PLS3, PLSCR1, PLSCR3, PLTP, PLXNA1, PLXNC1, PNKD, PNKP, POC1A, POLA1, POLA2, POLD1, POLD2, POLE2, POLQ, POLR2E, POLR2I, POLR2L, POLR3B, POLR3C, POLR3G, POLR3K, POMGNT1, POPDC3, POU3F1, PPAN, PPDPF, PPEF1, PPIC, PPM1M, PRAG1, PRC1, PRIM1, PRKCH, PRKD3, PRMT1, PROM1, PRR11, PRR5, PSEN2, PSMC3IP, PSMG1, PSRC1, PTGES2, PTGFRN, PTGR2, PTMA, PTRH1, PTTG1, PUM3, PYCARD, PYGL, QTRT1, RAB27A, RAB32, RAB38, RACGAP1, RAD51AP1, RAD51D, RAD54L, RANBP1, RBMX, RENBP, RFC2, RFC3, RFC4, RFLNB, RFPL2, RFX5, RGS1, RGS12, RGS20, RHBDF2, RHBDL2, RHOBTB2, RHOJ, RIMKLB, RIPK4, RMI1, RNASEH2A, RNASEH2B, RNF125, RNF144A, RNF144B, RNF213, RNF31, ROBO1, ROBO2, ROPN1, ROPN1B, RPL13, RPL14, RPL23A, RPP40, RPS6KA4, RPS6KA5, RPUSD3, RPUSD4, RRBP1, RRM1, RRM2, RRP7A, RSRC1, RTCA, RTKN, RTN4, RTN4R, RTP4, RUMY1, RUMY4, SACK1D, SAP30, SARS2, SASS6, SCARB1, SEMA3E, SEMA5A, SEMA6A, SERINC5, SESTD1, SETDB2, SGCD, SGO1, SGO2, SGSH, SGSM2, SH3GLB2, SH3TC1, SHCBP1, SHMT2, SHPK, SHTN1, SIGMAR1, SIRPA, SKA1, SKP2, SLC11A2, SLC19A1, SLC24A5, SLC25A1, SLC25A11, SLC25A13, SLC25A15, SLC25A16, SLC25A40, SLC25A6, SLC26A4, SLC27A3, SLC29A1, SLC37A4, SLC38A10, SLC38A6, SLC39A11, SLC43A3, SLC45A2, SLC47A1, SLC49A4, SLC5A6, SLC7A11, SLC7A2, SLCO5A1, SMC2, SMC4, SMPD2, SMPDL3A, SMYD3, SMYD4, SNAI2, SNAP25, SNUPN, SNX10, SNX12, SNX21, SNX5, SNX8, SORBS1, SORD, SOX2, SPACA6, SPATS1, SPATS2, SPC24, SPC25, SPCS3, SPDL1, SPG21, SPG7, SPIDR, SPIN4, SPP1, SRI, SRM, SRPX, SRSF1, SS18L1, SSBP4, SSX1, SSX4, SSX4B, ST3GAL4, ST3GAL6, ST6GAL1, ST7, ST8SIA1, STARD5, STEAP1, STIL, STK32B, STMN1, STUB1, STX7, STXBP6, SUCLG2, SULT1A3, SULT1A4, SYNC, SYNGR1, TACC3, TAF1C, TAP2, TARBP1, TBC1D14, TBC1D16, TBC1D4, TBC1D7, TBCD, TCF25, TCIRG1, TCN1, TDP1, TDRD3, TDRD7, TEAD2, TEAD4, TESK2, TF, TFAP2A, TFF3, THG1L, THOC6, TIGD5, TIMELESS, TIMP2, TIPE1, TK1, TLNRD1, TM4SF18, TMC6, TMEM120A, TMEM132A, TMEM141, TMEM160, TMEM164, TMEM175, TMEM177, TMEM201, TMEM44, TMEM51, TMEM67, TMPO, TMSB15A, TNFRSF14, TNS1, TOMM40L, TOP1MT, TOP2A, TP53TG3, TPCN2, TPX2, TRAF3IP2, TRIM32, TRIM51, TRIM62, TRIM63, TRIOBP, TRIP13, TRMT61A, TROAP, TRPM1, TRPV2, TSKU, TSPAN10, TSPAN14, TSPAN3, TSPO, TSPY1, TTC12, TTC31, TTK, TTLL4, TTYH2, TTYH3, TUBA1A, TUBA1C, TUBA3D, TUBB, TUBB2A, TUBB3, TUBB4B, TUBG1, TXN2, TYMS, TYRP1, TYW2, UAP1L1, UBE2C, UBE2E3, UBE2T, UBL7, UBR7, UBXN11, UCHL5, UCK2, UCKL1, UCN2, UGCG, UHRF1, UNKL, UPF3A, USP1, USP13, USP48, UST, UTP11, VARS1, VEGFB, VEPH1, VPS26B, VRK1, VWA8, WDFY1, WDR4, WDR55, WDR72, WDR77, WDR90, WDR91, WFDC1, XPO1, XRCC3, XYLB, ZFYVE16, ZFYVE19, ZNF280D, ZNF518B, ZNF589, ZNF689, ZNF697, ZNF703, ZNRD2, ZWILCH, ZWINT

Column: supp_gad.290940.116_Supplemental_Table_1.xlsx-MEM6_v_MEM72_MEM6_down-TargetID
Caption: Supplemental Material
Genes (949): ABCA1, ABCF2, ABHD12, ABHD4, ABHD8, ABLIM1, ABRAXAS2, ACER3, ACP1, ACTA1, ACVR2A, ACYP2, ADGRA3, ADGRL1, AFAP1, AFMID, AFTPH, AGFG1, AGPAT5, AHI1, AK1, AKAP17A, AKAP8L, AKIRIN2, ALCAM, ALG11, ALG2, ALKBH1, ALS2, AMD1, AMY2A, ANGPTL4, ANKHD1, ANKRD10, ANKRD12, ANKRD22, ANKRD24, ANKRD36B, ANXA1, ANXA2, AOC2, AP3S2, APOM, ARF1, ARF4, ARHGAP23, ARHGEF1, ARID3B, ARID4B, ARL3, ARL5B, ARMCX3, ARMCX6, ARRDC3, ARRDC4, ASB6, ASMTL, ASS1, ATF3, ATG12, ATG4A, ATP6V0D1, ATRN, ATXN1, AVPR2, BAG3, BAZ2B, BCCIP, BCL2L10, BCL3, BCL6, BDNF, BEND7, BEX1, BEX2, BID, BIK, BLOC1S2, BMF, BPGM, BRF2, BRMS1, BRWD1, BSPH1, BTG1, CA11, CACNA1H, CACNA1S, CADM1, CADM4, CALML4, CASZ1, CAVIN1, CBLB, CBX6, CBX7, CCAR2, CCDC127, CCDC25, CCDC28A, CCNB1IP1, CCND1, CCND2, CCNT1, CCPG1, CD24, CD47, CD96, CDC26, CDK11A, CDK2AP2, CDK7, CDKL3, CDKN1A, CDKN2AIP, CDKN2B, CDKN2C, CDR2L, CDS1, CEL, CELSR3, CENPV, CGN, CHIC2, CHMP4B, CIRSR, CITED2, CLCF1, CLCN6, CLDN1, CLDN15, CLEC2B, CLGN, CLIP3, CLK1, CLRN1, CMKLR2, CNBP, CNOT10, COG3, COG5, COG6, COL4A5, COL7A1, COPE, COQ10B, COX11, CPD, CPE, CPEB3, CPEB4, CRBN, CRTAC1, CRY1, CRY2, CRYBB2, CSAG2, CSRNP1, CST7, CSTF1, CSTF3, CTAGE6, CTNNA1, CTNNBL1, CTRB2, CTXN1, CUTA, CWC25, CXADR, CXCL16, CYB5D1, CYFIP2, CYLD, CYP2E1, CYP4F11, DACH1, DAD1, DAGLB, DCAF10, DCAF7, DCP1A, DCUN1D3, DDAH1, DDIT3, DDX52, DEDD2, DEFB1, DENND4C, DENND5B, DGKD, DGUOK, DHDH, DHRS2, DIS3, DKK1, DLC1, DLG5, DNAJB2, DNAJB6, DNAJB9, DNAJC27, DNHD1, DOCK3, DPF2, DPY30, DRAM1, DRC7, DRG1, DSTN, DTX3L, DUSP1, DUSP28, DUSP5, DYNLT2B, DYRK3, DYRK4, EAF2, EAPP, ECE2, EDARADD, EDC3, EEF1A2, EFNA1, EGR1, EHD1, EID2, EIF1AD, EIF4A2, EIF4E3, EIF5, EIF6, ELF4, ELOB, ELOVL4, ELP4, EMC9, ENTPD3, EPAS1, EPB41L1, EPHX4, ESPNL, ESS2, ETS2, EXOSC1, EZR, F11R, FAM133B, FAM135A, FAM153A, FAM174A, FAM24B, FBXL18, FBXO15, FBXO21, FBXO28, FBXO3, FBXO6, FBXO8, FES, FGF9, FICD, FLNB, FLOT2, FLVCR2, FNIP1, FOSB, FOSL2, FOXO1, FOXO3, FOXO3B, FRRS1, FSCN1, FUBP1, FYTTD1, FZD3, FZD6, G3BP2, GABARAPL1, GABBR2, GAD1, GADD45A, GADD45B, GALK2, GALR2, GBE1, GCSAM, GEM, GFPT1, GGNBP2, GGPS1, GJC2, GKAP1, GLS, GMCL1, GMEB1, GNAI1, GNG11, GNL3, GNLY, GOLGB1, GORASP2, GOSR1, GOT1, GPC6, GPN2, GPRC5A, GRB2, GRM2, GSDMA, GSDMB, GSPT2, GSTM3, GSTO2, GSTT2, GTF2B, GTF2F1, GTF2IRD1, H1-2, H2AC18, H2AC19, H2AC20, H2AC25, H2AC6, H2AC7, H2BC12, H2BC5, H3-3B, H3C4, H4C14, H4C5, H4C8, HBEGF, HBP1, HCCS, HES4, HEXIM2, HIC2, HINFP, HLA-B, HLA-E, HMGCL, HMGCS1, HNRNPDL, HNRNPH3, HOXA5, HOXC6, HOXC9, HSPA1A, HSPA1B, HSPA4, HSPA5, HYCC2, ICA1, IDH1, IDI1, IFIH1, IFT20, IFT22, IFT52, IGFBP3, IGFBPL1, IGFLR1, IK, IKZF3, IL24, IMMP1L, INPP1, INSIG1, INTS2, IP6K1, IRF1, IRF3, IRF5, IRX4, ISCA1, ISCU, ITGA3, ITGB2, JADE1, JMJD1C, JMJD6, JMY, JPH2, JPT1, JUN, JUND, JUP, KBTBD11, KCND1, KCNG1, KCNH8, KCNJ2, KCNK12, KCNK3, KCNQ2, KCTD10, KCTD13, KDM5B, KHDC4, KIF1A, KIF21A, KIZ, KLF10, KLF11, KLF5, KLF6, KLHL21, KLHL24, KLHL28, KLHL3, KLHL7, KLK6, KLLN, KMT2E, KRT80, KRT81, KRT86, LAMA5, LARP1B, LARP6, LATS2, LBH, LDAF1, LDLR, LEAP2, LEMD1, LEMD2, LEMD3, LGALS7B, LGALS8, LHX3, LIN37, LIN7B, LMAN2L, LMTK1, LPAR6, LRBA, LRRC26, LSM8, LSP1, LTO1, LUC7L, LY6G5C, LZTFL1, MACROH2A1, MANBA, MAP1LC3B, MAP2K3, MAP3K3, MAP4, MAPKAP1, MAPKAPK2, MATCAP2, MAU2, MBD6, MCL1, MCOLN3, MED27, MED29, MED30, MED31, MEF2D, MEIG1, MESP1, METTL2A, MEX3A, MFAP3, MFSD6, MICB, MIDN, MIF4GD, MKLN1, MKNK2, MMP25, MMP9, MOB3C, MOSPD1, MPST, MRFAP1L1, MRPL21, MRPL43, MRPS31, MRPS33, MSMO1, MSX2, MTARC2, MTHFD2L, MTMR11, MTMR9, MXD1, MXD4, MYOF, MYOM2, N4BP2L2, NAA16, NAPB, NBPF20, NBPF8, NCEH1, NCOA7, NDRG1, NDUFB4, NDUFC2, NFAT5, NFIL3, NGDN, NGRN, NIPA1, NKX3-1, NME7, NMNAT1, NMNAT2, NOCT, NOL9, NPC1L1, NPFFR2, NPTX1, NPTX2, NPY5R, NR1D2, NR2F1, NR3C2, NRIP3, NUB1, NUFIP1, NUFIP2, NUP42, NUP58, NUPR1, NUS1, OGFOD1, OR9A4, ORMDL1, ORMDL3, OSBP, OSBPL2, OTUD1, OVGP1, PABPC5, PALD1, PANX2, PAQR3, PARD6A, PARD6B, PARP14, PARP6, PCF11, PCGF2, PDE6G, PDRG1, PDX1, PDXK, PER2, PGM2L1, PGS1, PHF21A, PHF21B, PHF5A, PHLDA2, PIM2, PIM3, PINX1, PIP4K2C, PIP4P1, PITPNB, PKN1, PLA2G4C, PLAUR, PLD3, PLD6, PLPBP, PLPP2, PLS1, PMEPA1, PNPLA4, PNPLA8, PNRC2, POFUT2, POLR2A, POLR3A, POLR3F, POU2F1, PPIA, PPID, PPME1, PPP1R13B, PPP1R15A, PPP1R16A, PPP1R3F, PPP1R9A, PPP2R2A, PPP2R2C, PREPL, PRICKLE2, PRKAB1, PRKAR1A, PRKRIP1, PRNP, PRPF3, PRPF6, PRPH, PRRC1, PRRC2B, PSMA7, PSPC1, PTPRF, PTPRN, PUM1, PXMP4, RAB11FIP5, RAB18, RAB21, RAB22A, RAB31, RAB33B, RAB5A, RAB6B, RAB7B, RABL3, RAE1, RAPH1, RASD1, RASGRP1, RASSF1, RBKS, RBM27, RBM4, RBM42, RBM4B, RCAN1, RCAN2, RDH10, REEP1, REEP2, REG3G, RELB, REPS2, RFPL4A, RGS2, RHBDD2, RHOB, RIOK3, RLF, RNF10, RNF103, RNF167, RNF180, RNF220, RNF6, RNF7, RP9, RPAP2, RPL17, RPL28, RPL37, RPL9, RPRD2, RPS19BP1, RRAGA, RRAGB, RRAGC, RRAS, RRM2B, RSBN1, RTN3, RUNDC3B, RUNX1, RWDD1, RYBP, S100A13, S100A16, S100A2, S100A4, SACK1F, SAFB, SALL1, SAP18, SAP30BP, SAT2, SATL1, SBDS, SBK1, SC5D, SCAMP4, SCAMP5, SCAND1, SCG5, SCNM1, SCRG1, SDHAF2, SEC13, SEC23B, SEC23IP, SEC24A, SEC24D, SEC61A2, SEH1L, SEMA6B, SERF2, SERP1, SERPINB1, SERPINB8, SERTAD1, SETD5, SETX, SF3A1, SGF29, SGTA, SGTB, SH2D5, SH3BGRL3, SH3GL2, SHBG, SHISAL1, SIRT1, SIRT4, SIX4, SKP1, SLAMF7, SLC19A2, SLC22A23, SLC22A5, SLC25A4, SLC25A42, SLC29A4, SLC2A3, SLC30A3, SLC44A3, SLC45A4, SLC5A10, SLC71A1, SLC8A2, SLC9A5, SLC9A8, SLCO3A1, SLFN11, SLFN5, SLIT2, SLTM, SLU7, SMAP1, SNIP1, SNRNP200, SNRNP40, SNRPD3, SNRPN, SNX16, SNX22, SNX6, SOCS2, SORCS1, SOST, SOX8, SP110, SPANXA2, SPANXB1, SPAST, SPATA31C1, SPATA7, SPEN, SPHK1, SPINK1, SPOCK1, SPRN, SPRR1A, SPRR2D, SPRR2F, SPTY2D1, SRPRA, SRSF6, SS18, STIM1, STK38, STRC, STRN, STYXL1, SUGP1, SUPT4H1, SUPT5H, SV2B, SYF2, SYP, SYT11, SYT7, TAF13, TAF3, TAF8, TBC1D3F, TCEA1, TCEAL1, TCEAL2, TCERG1L, TCF3, TDG, TEF, TENT4B, TENT5A, TERF2, THUMPD1, THUMPD2, TICAM2, TINF2, TJP1, TLE2, TMEM158, TMEM167B, TMEM170B, TMEM205, TMEM217, TMEM222, TMEM39A, TMEM41B, TMEM79, TMEM89, TMEM97, TMF1, TMUB2, TNC, TNFRSF10B, TNFRSF12A, TNFSF13B, TNPO1, TNRC6B, TOB1, TOGARAM1, TOMM34, TOPORS, TP53BP2, TP53INP2, TPD52L1, TPD52L2, TPRG1L, TRAPPC2, TRIB3, TRIM23, TRIM25, TRIM4, TRIM5, TRIM73, TRIM8, TRIT1, TRMU, TSC22D3, TSLIG1, TSPAN13, TSPYL2, TSPYL6, TSSC4, TST, TTC13, TTC14, TTC32, TTC33, TTLL3, TTYH1, TUBB2B, TUG1, TUT1, TXNIP, TXNL4B, TYW1B, UBA52, UBC, UBE2A, UBE2D2, UBE2D3, UBE2H, UBE2L3, UBE2W, UBN1, UBN2, UBXN2B, UFC1, UFD1, UGDH, UGT1A3, ULBP2, UPK1A, UPP1, UQCC1, UQCRB, USP11, USP36, UTP14C, UXT, VAMP2, VCF2, VCX2, VCY, VCY1B, VEGFA, VEZF1, VPREB3, VPS13B, VPS37D, VPS45, WBP1, WDR20, WHAMM, WIPI2, WNK4, WTAP, WWC3, YIPF1, YIPF5, YIPF6, YJU2B, YOD1, YPEL3, YPEL4, YPEL5, YTHDC1, ZBTB21, ZDHHC11, ZFAND2A, ZFP36, ZFPL1, ZHX2, ZIC2, ZMAT5, ZMYM5, ZNF14, ZNF143, ZNF177, ZNF200, ZNF213, ZNF264, ZNF365, ZNF398, ZNF425, ZNF473, ZNF490, ZNF565, ZNF585A, ZNF615, ZNF622, ZNF653, ZNF721, ZNF75D, ZNF77, ZNF770, ZNF791, ZNF830, ZNF875, ZRSR2, ZSCAN16, ZSWIM4, ZSWIM6, ZXDC

Column: supp_gad.290940.116_Supplemental_Table_1.xlsx-MEM24_v_MEM72_MEM24_down-TargetID
Caption: Supplemental Material
Genes (143): ABHD10, ABHD14B, ABHD8, ABTB1, ACAT2, AGPAT5, ANGPTL2, ANKRD24, ANKRD36B, ARHGEF6, ARL3, ATP6V0E2, BAIAP2L1, BMF, BRI3BP, CA11, CACNA1H, CACNB3, CALML4, CBR4, CCL28, CCNE2, CD24, CD47, CDC45, CDKN2C, CDR2L, CDS1, CHAF1B, CKB, CLDN1, CLEC2B, CLGN, CRYZ, CTSV, CTXN1, CXCL16, CYB5A, CYFIP2, DDX46, DEFB1, DHDH, DHRS2, DPYSL3, DUT, EPHX4, ERGIC1, F11R, FBXO15, FBXW2, FCRLA, FCSK, FDFT1, FEZ1, FSCN1, FSTL1, GALR2, GBP2, GCA, GK5, GNLY, GULP1, HMGCS1, HMMR, HNRNPDL, HSDL2, HSPB8, ICA1, IDI1, IGSF5, INSIG1, ISCA1, ISG15, JPT1, JUP, KCNK12, KIF5C, KLHL24, LDLR, LIN7B, LPAR6, LRRC23, MAD2L1, MAOA, MESP1, MICB, MIGA2, MPP1, MPP2, MSMO1, NAGPA, NFE2L3, NHERF1, NPFFR2, NPTX1, NUDT14, PARD6A, PCLAF, PDX1, PLA2G10, PLA2G4C, PLS1, PNPLA4, PPP1CB, PPP2R2C, PRKCZ, PRPH, PSIP1, PTPRF, RAB33B, RAB6B, RASGRP1, RBM12, RCAN2, REEP1, REEP2, REEP5, REEP6, RUSC1, SATL1, SCAMP1, SEC61A2, SGTA, SGTB, SH3GL2, SLC29A4, SLC30A3, SNRPA, SPAST, SPINK1, SPRR2D, SPRR2F, SYT11, TAF3, TBCB, TCEAL2, TPD52, TPD52L1, TPRG1L, TSPAN13, TST, YPEL3, ZMYND8

Column: supp_gad.290940.116_Supplemental_Table_1.xlsx-MEM24_v_MEM72_MEM24_up-TargetID
Caption: Supplemental Material
Genes (135): ABL2, ADGRG1, AFF3, AGO3, AHR, AKIRIN1, ANKDD1A, ANXA10, ANXA2, ARID5B, ARL9, ARRDC4, AXL, BASP1, BCAN, BCL2, BDNF, BMAL1, BOLA2, BTD, BZW1, CARD16, CASP1, CASP4, CAV1, CEMIP, CEP152, CHGB, CHORDC1, CHRM3, CITED1, CLIP2, CMTM3, COL5A3, CRYM, CSGALNACT1, CTNNAL1, DCBLD2, DCT, DDIT4, DENND5B, DKK1, DPP7, DRAP1, DUSP4, EFNB2, EMP1, EVA1A, FAT1, FLRT2, FOS, FYN, GEM, GPATCH2, GPR19, GPRC5A, GREM2, H3C4, HMGA1, HNRNPA1, HRK, IER5L, IFRD1, IGF2BP2, IL11, IL4R, IL7R, IRS1, ITGA6, KCNF1, KCTD15, KHDRBS3, LARGE1, LEMD1, LHFPL2, LYPD1, MAPK4, MCL1, METRNL, MGST1, NES, NHS, NR4A2, NRP1, NUP98, ONECUT1, PDE4B, PDLIM4, PHTF1, PLAT, PLD1, PLEKHA5, PLPP4, PLTP, PMAIP1, PMEPA1, PPP1R18, PRKAR1A, PTPRK, QTRT1, RALGPS2, RBMX, RNF25, ROBO2, RPL13, RUNX1, RUNX3, S100A1, S100A13, SCG2, SERPINB8, SERPINF1, SETBP1, SLC3A2, SLC4A7, SNAP25, SNCA, SOX2, SPOCD1, SPP1, SYT7, TCERG1L, TMEM164, TNC, TOB1, TRIM61, TSHZ3, TTYH1, TUBB, TUBB2A, TUSC3, UPP1, VASP, ZEB2, ZNF608

Column: supp_gad.290940.116_Supplemental_Table_3.xlsx-raw_gene_list-GENE
Caption: Supplemental Material
Genes (129): ABRAXAS2, ADM2, AKNA, ALDH1L2, ANGPTL4, ANKRD11, ARHGEF2, ARID5B, ASNS, ATF3, ATF5, ATXN2L, BDNF, BNIP1, CARS1, CASP4, CEBPG, CHAC1, CLIC4, CTH, CXADR, CYB5R1, DDIT3, DDIT4, DDR2, DPF2, DUSP6, DUT, EIF1, EIF5, EPRS1, FBXL2, FBXO11, GNG5, GNPNAT1, GOT1, GPT2, GRB10, GSTO1, HAS2, HAX1, HERPUD1, HSPA5, IARS1, IER2, IFI44, INCENP, INPP4B, IP6K2, JAGN1, KHNYN, KIFC1, KLF15, KLF4, KLHDC10, LGALS8, LHFPL2, LMO4, MACROD1, METTL9, MID1IP1, MTHFD1L, MTHFD2, NDRG1, NIPBL, NUPR1, ORMDL3, PAQR3, PCK2, PER2, PHGDH, PKMYT1, PLD1, PNRC2, POP5, PPP1R15A, PPP1R15B, PSAT1, PTPN12, PYCR1, RBM4, RHBDD1, RNF114, RPRD2, RSBN1, RUNX3, RUVBL2, SACK1F, SERPINF1, SERTAD2, SESN2, SHMT2, SLC19A2, SLC1A4, SLC1A5, SLC38A2, SLC3A2, SLC7A11, SLTM, SNAI2, SNRNP35, SNX12, SPATS2, STARD5, STEAP1, STK40, TARS1, TGIF1, TMEM154, TNPO1, TOR3A, TPX2, TRAF3IP2, TRIB3, TRIM66, TSC22D3, UBE2L3, UBE2W, UBR4, USP11, USP36, VARS1, VLDLR, WARS1, WWTR1, XPOT, YARS1, YPEL5, ZBTB38

Column: supp_gad.290940.116_Supplemental_Table_3.xlsx-group_split-Group_1
Caption: Supplemental Material
Genes (25): CYB5R1, DUT, FBXL2, GSTO1, HAS2, IFI44, INCENP, INPP4B, KIFC1, KLF15, MACROD1, METTL9, PKMYT1, POP5, RUVBL2, SNAI2, SNX12, SPATS2, STARD5, STEAP1, TOR3A, TPX2, TRAF3IP2, VARS1, VLDLR

Column: supp_gad.290940.116_Supplemental_Table_3.xlsx-group_split-Group_3
Caption: Supplemental Material
Genes (8): AKNA, ATXN2L, CHAC1, DUSP6, MTHFD1L, SHMT2, SLC1A4, SLC7A11

Column: supp_gad.290940.116_Supplemental_Table_3.xlsx-group_split-Group_4
Caption: Supplemental Material
Genes (8): HSPA5, NDRG1, ORMDL3, PAQR3, RPRD2, SLTM, UBE2L3, UBE2W

Column: supp_gad.290940.116_Supplemental_Table_3.xlsx-group_split-Group_5
Caption: Supplemental Material
Genes (12): ARID5B, BDNF, CASP4, GNG5, IP6K2, LHFPL2, PNRC2, PPP1R15B, PTPN12, PYCR1, RUNX3, ZBTB38

Column: supp_gad.290940.116_Supplemental_Table_3.xlsx-group_split-Group_6
Caption: Supplemental Material
Genes (37): ADM2, ALDH1L2, ANKRD11, ARHGEF2, ASNS, CARS1, CEBPG, CLIC4, CTH, DDIT4, DDR2, GPT2, HAX1, HERPUD1, IARS1, IER2, KLF4, LMO4, MID1IP1, MTHFD2, NUPR1, PCK2, PSAT1, PTPN12, RHBDD1, SESN2, SLC1A5, SLC38A2, SLC3A2, STK40, TARS1, TGIF1, TRIB3, TSC22D3, WWTR1, XPOT, YARS1
